Paper: PMC4509755
Gene lists read by software from the paper's tables and supplementary files (Rummagene). Names were converted to human gene symbols, whatever the organism studied; row order is not kept.

Column: pone.0133624.s005.docx-0-Gene
Caption: custom panel for 73 genes related to retinal dystrophies [10, 20]. (See S1 and **S2**)  Genes associated with RP and LCA included in the customized RD_NGS_Panel.Macular dystrophy (MD); retinitis pigmentosa (RP); Leber's congenital amaurosis (LCA); congenital stationary night blindness (CSNB); choroideremia (CHM), cone-rod dystrophy (CORD); autosomal recessive (ar); autosomal dominant (ad); X-linked (xl); McKusick-Kaufman syndrome (MKKS); Senior Loken Syndrome (SLS); vitreoretinopathy proliferative (VRP); enhanced S-cone syndrome (ESC).(DOCX)  Click here for additional data file
Genes (72): CABP4, LRAT, IMPDH1, PRPF31, PDE6B, RPE65, CNGB1, MAK, FSCN2, IDH3B, CA4, GUCY2D, BBS1, RP9, RLBP1, MERTK, KLHL7, NRL, TULP1, PRPF6, RP2, RDH12, PRPH2, PRPF8, USH2A, RGR, CRX, ROM1, KCNJ13, ABCA4, CNGA1, RHO, PROM1, CHM, RBP3, PDE6G, TTC8, DHDDS, OFD1, RPGR, PCARE, SNRNP200, CRB1, RPGRIP1, BEST1, ZNF513, NMNAT1, CYP4V2, PRCD, ADAMTS18, MPDZ, SAG, RP1, CERKL, TOPORS, PDE6A, AIPL1, IMPG1, CEP290, RD3, SEMA4A, IMPG2, NR2E3, EYS, GUCA1B, FAM161A, SPATA7, PRPF3, LCA5, ABHD12, CLRN1, IQCB1
